Paper: PMC10231643 (part 4 of 8)
Source: Rummagene, which extracts columns of genes from supplementary tables. Genes are given as human symbols even where the study used another organism, and not in the table's order.

Column: Table_5.XLSX-REGULATED_PATTERNS-EXONS-Unnamed_14
Caption: be regulated by transcriptional start site selection (Supplementary Table 2). Similarly, in temporal cortex (**Supplementary Table 5**)  Click here for additional data file
Genes (1642): AACS, ABCA2, ABCA8, ABCC5, ABCC8, ABCD3, ABCD4, ABHD10, ABHD12B, ABHD6, ABLIM2, ACADM, ACADSB, ACADVL, ACAP3, ACBD5, ACOT9, ACP2, ACSL1, ACSS2, ACTL6B, ADAM10, ADAM22, ADAMTS10, ADAMTS13, ADAMTS14, ADARB2, ADCY2, ADCYAP1R1, ADGRB1, ADGRB2, ADGRL1, ADGRL3, ADIPOR1, ADSS2, AGO4, AGPAT4, AGRN, AGT, AHCY, AHI1, AIG1, AK2, AK9, AKAP5, AKAP8L, AKAP9, AKIP1, AKR1A1, AKT2, ALDH16A1, ALDH1A3, ALDH1L1, ALDH2, ALDH4A1, ALG13, ALG2, ALMS1, ALOX5, AMDHD2, AMOTL2, AMPD2, AMZ2, ANAPC16, ANAPC2, ANAPC5, ANK2, ANKLE2, ANKMY1, ANKRD10, ANKRD11, ANKRD12, ANKRD16, ANKRD24, ANKRD46, ANKRD6, ANKRD65, ANKS6, ANKZF1, ANLN, ANO8, AP1G1, AP1G2, APBB3, APLP1, APLP2, APP, ARAP2, ARF5, ARFGAP2, ARFIP2, ARHGAP1, ARHGAP12, ARHGAP17, ARHGAP21, ARHGDIA, ARHGEF1, ARHGEF10, ARHGEF10L, ARHGEF17, ARHGEF37, ARHGEF40, ARL16, ARL6, ARL6IP6, ARMC1, ARMC10, ARMCX4, ARMCX6, ARPP19, ARPP21, ARRB2, ASAP2, ASNS, ASPH, ASPHD1, ASPSCR1, ASXL1, ATAD3B, ATF4, ATF7, ATG13, ATG14, ATG16L2, ATG2B, ATOSA, ATP13A2, ATP2B3, ATP2C1, ATP5F1D, ATP5IF1, ATP5MK, ATP5PO, ATP6V0A1, ATP6V0E2, ATP6V1H, ATXN2, ATXN2L, AUTS2, AZGP1, AZIN2, B3GAT3, B3GNT4, B4GALT4, BAIAP2, BANP, BAZ2B, BCAM, BCHE, BCKDHB, BCL2L1, BCL2L13, BCL2L2, BCL9, BCO2, BCOR, BDH1, BDH2, BEST1, BET1, BIN1, BIRC2, BKGD, BLOC1S6, BOK, BRAT1, BRD9, BRF1, BROX, BRSK2, BSDC1, BSG, BTBD10, BUD23, C12orf76, C15orf61, C17orf75, C1GALT1, C1orf159, C1orf198, C1orf35, C3orf18, C8orf34, C9orf85, CA11, CABIN1, CABYR, CACNA1B, CACNA1D, CACNA1E, CACNB1, CACNG7, CACTIN, CADM1, CADM2, CADPS, CALD1, CALM1, CAMK2B, CAMKK1, CAMKK2, CAMKV, CANT1, CAPRIN2, CAPZA1, CARMIL2, CARMIL3, CARS1, CARS2, CASD1, CASKIN1, CAST, CBFA2T2, CBX7, CBY1, CCDC125, CCDC13, CCDC14, CCDC25, CCDC3, CCDC57, CCDC66, CCDC77, CCDC88A, CCDC88B, CCDC90B, CCDC92, CCNL2, CCNQ, CD14, CD200, CD46, CD99, CDC14B, CDC25B, CDC42BPA, CDH23, CDIP1, CDK10, CDK18, CDK19, CDK20, CDK2AP1, CDK5, CDK5RAP1, CDK5RAP2, CDK8, CDS2, CELF3, CELSR3, CENPT, CENPX, CEP192, CEP290, CEP43, CEP70, CEP95, CEP97, CEPT1, CERCAM, CERS2, CERS4, CERS5, CFAP119, CFAP36, CFAP68, CFLAR, CHCHD7, CHD1L, CHD5, CHD6, CHGA, CHI3L1, CHL1, CHMP2B, CHRD, CIB1, CIDEA, CIRBP, CIT, CIZ1, CLASP2, CLASRP, CLCA4, CLDND1, CLINT1, CLIP1, CLK4, CLN3, CLN6, CLTB, CMC2, CNOT10, CNOT3, CNOT8, CNP, CNPY3, CNR1, CNTNAP1, CNTNAP4, COASY, COBLL1, COL16A1, COL18A1, COL21A1, COL7A1, COL9A3, COMMD4, COMT, COPA, COPB2, COPE, COPS3, COPS4, COQ4, CORO6, COX7A2, COXFA4L2, CPAP, CPNE5, CPNE6, CPNE9, CPSF4, CPT1C, CRAT, CREB1, CREM, CRHR2, CRIP3, CRLS1, CRYL1, CRYZ, CSDE1, CSGALNACT1, CSPP1, CST3, CTPS1, CTSH, CTTN, CUL4B, CUTA, CUX1, CXCL12, CXXC1, CYB561D2, CYBC1, CYP2J2, CYP46A1, CYP4X1, CYRIB, CZIB, DACH2, DAPK1, DAZAP2, DBNDD2, DBNL, DCAF10, DCAF16, DCAF4, DCAF6, DCLK2, DCTN3, DCUN1D5, DDHD1, DDX24, DDX42, DDX51, DDX55, DEGS1, DELE1, DENND4B, DGAT1, DGCR6, DGCR6L, DGCR8, DGKA, DGKG, DHPS, DHRS12, DHX15, DHX33, DICER1, DIP2A, DIS3, DLG1, DLG2, DLST, DMD, DMPK, DMRT2, DMTF1, DMXL1, DNAAF11, DNAJB14, DNAJB6, DNAJC10, DNAJC17, DNAJC2, DNHD1, DNM1L, DNMT1, DOC2A, DOCK10, DOCK7, DOCK9, DOLPP1, DOP1A, DOT1L, DPP7, DPP9, DPY19L2, DPYSL4, DPYSL5, DRAM2, DRC4, DRG2, DTNA, DYNC1LI2, DYNLL1, DYNLRB1, DYRK1B, DYSF, E2F4, E2F6, ECHDC1, ECHDC2, EDEM1, EEF1A2, EEIG1, EFEMP1, EFEMP2, EFR3A, EFS, EIF2D, EIF4ENIF1, EIF4G3, EIF4H, EIF5, ELF2, ELMOD3, ELN, ELP2, ELP5, EML3, EMSY, ENAH, ENC1, ENOSF1, ENPP2, ENTREP3, ENY2, EOGT, EPB41L1, EPB41L3, EPHA5, EPHB6, EPHX2, ERAP1, ERBB3, ERCC1, ERICH1, ESYT3, ETFA, EVI2A, EVI5, EVL, EWSR1, EXD3, EXOC7, EXOSC10, EXOSC8, EXOSC9, EXTL1, EZH1, FAAH, FAAP20, FAIM, FAM107B, FAM13A, FAM13B, FAM13C, FAM168A, FAM229A, FAM3A, FANCA, FANCL, FARSB, FASTK, FASTKD1, FASTKD4, FAXDC2, FBXL6, FBXW11, FBXW2, FCHO1, FCHSD1, FDPS, FECH, FES, FEZ2, FGF9, FGFR1, FGFR2, FHIP2B, FIP1L1, FKBP11, FKBP5, FKBP8, FKBP9, FKRP, FLAD1, FLII, FLNA, FNBP1L, FOLH1, FRA10AC1, FREM1, FRMD5, FSD1, FTCD, FTH1, FTL, FUBP1, FUCA1, FUS, FYN, G2E3, GAB1, GABBR1, GAK, GAL3ST1, GALNT11, GALT, GAP43, GAPVD1, GAS2L1, GATD1, GATD3, GBA2, GFAP, GFPT2, GGA1, GGCT, GGT5, GHDC, GIN1, GLDN, GLIPR2, GLMP, GLRX, GLS, GLS2, GLT8D1, GLUL, GMFB, GMPPA, GNAI2, GNAO1, GNAS, GNB3, GNG5, GOLGA2, GOLGA4, GON4L, GOPC, GORASP1, GOSR2, GPC1, GPER1, GPR17, GPRASP1, GPS1, GPT, GRAMD2B, GRHPR, GRIK2, GRIK5, GRIN2C, GRIPAP1, GSN, GSS, GSTM3, GSTO1, GTF3C5, GTPBP8, GUK1, HABP4, HAPLN2, HAUS4, HAUS5, HBEGF, HBS1L, HCFC2, HCN2, HCN3, HDAC11, HDAC3, HDAC5, HDAC7, HDGF, HEATR3, HEBP2, HECTD3, HEMK1, HEPH, HERC1, HERPUD2, HGS, HID1, HINT3, HIRIP3, HLA-A, HLA-B, HLA-C, HLA-DPB1, HLA-DRA, HLA-DRB1, HM13, HMBOX1, HMGB2, HMGN5, HNRNPA3, HNRNPC, HNRNPD, HNRNPDL, HNRNPH1, HOMER3, HOPX, HP1BP3, HPCAL1, HPN, HPS1, HPS4, HR, HRH3, HSBP1L1, HSD17B4, HSDL1, HSPA12A, HSPH1, HTRA2, HYAL2, ICA1, ID4, IFIT3, IFRD1, IFT122, IFT27, IFT38, IKBIP, IL17RC, IL4R, ILF3, INIP, INPP5J, INTS1, INTS11, INTS6, INTS6L, INTS9, IP6K2, IRAG1, IRAG2, IRF7, ISOC2, ITGB4, ITPA, ITPK1, ITPRID2, ITSN2, IVD, IZUMO4, JAK3, JKAMP, JMJD6, KALRN, KANSL1L, KANSL3, KAT5, KATNAL2, KATNB1, KCNAB2, KCNAB3, KCND3, KCNH8, KCNIP2, KCNK9, KCTD17, KCTD3, KDM2B, KDM5C, KDM6B, KEAP1, KEL, KIAA0930, KIAA1586, KIAA1755, KIF13B, KIF1B, KIF9, KIFBP, KLC2, KLHL2, KLHL7, KMT2E, KMT5C, KNSTRN, KRABD5, KREMEN1, KRIT1, KYAT1, L3HYPDH, LACC1, LAMA2, LAMA4, LAMA5, LARP1B, LARP4, LARP6, LARS1, LAS1L, LAT2, LCNL1, LDB3, LDHD, LETMD1, LGI4, LGMN, LGR5, LIAT1, LIG1, LIMA1, LIMCH1, LIMK1, LIN7B, LINS1, LIPA, LIPE, LIPT1, LLGL1, LLGL2, LMO7, LMTK1, LNPEP, LRATD1, LRBA, LRFN5, LRP2, LRP2BP, LRP8, LRPAP1, LRPPRC, LRRC14, LRRC28, LRRC7, LRRC8A, LRRC8B, LRRC8D, LRRFIP2, LTBP3, LTBP4, LUC7L, LUC7L3, LY6H, LYPLAL1, LYRM2, LYSMD2, LZTS2, MACF1, MADD, MAEA, MAN1A2, MAN2A2, MAN2C1, MAP1B, MAP2K7, MAP3K13, MAP3K6, MAP3K9, MAP7, MAPDA, MAPT, MARCHF6, MARCHF7, MARF1, MARK2, MAST1, MAST4, MATCAP2, MATK, MBD6, MBOAT2, MBP, MCCC1, MCF2, MCM3, MCM3AP, MCRIP1, MCRIP2, MDM4, ME3, MECR, MED11, MED12, MED14, MED15, MED16, MED24, MEGF10, MEGF11, METTL13, METTL15, METTL26, METTL2B, METTL5, MFF, MFSD11, MFSD12, MGRN1, MICAL3, MICALL2, MID2, MIER2, MINK1, MITD1, MIX23, MKNK2, MLF1, MLH3, MLXIPL, MMP17, MMP28, MMS19, MNMIP1, MOB2, MOB3C, MON1A, MORF4L2, MOSPD3, MPDZ, MPND, MRPL18, MRPL20, MRPL21, MRPL27, MRPS12, MRPS18C, MRPS25, MSL1, MSL3, MTA1, MTA2, MTFR1L, MTG2, MTMR1, MTSS1, MTSS2, MUC20, MVK, MXRA8, MYBPC1, MYH14, MYH9, MYO15A, MYO15B, MYO18A, MYO6, MYO9B, MYRF, MYSM1, MYT1L, N4BP2L1, NAALAD2, NAB2, NACAD, NAGK, NAP1L1, NAT14, NCAN, NCAPD2, NCBP3, NCKAP5L, NDRG1, NDRG2, NDRG4, NDUFAF5, NDUFAF6, NDUFB10, NDUFS8, NECAB1, NECAB2, NEIL1, NEIL2, NEK1, NEK11, NEK9, NEMF, NEO1, NFASC, NFE2L2, NFIC, NFIX, NIPA2, NIPBL, NIPSNAP2, NIPSNAP3B, NKTR, NLGN2, NLRX1, NME5, NME9, NMRAL1, NOL4L, NOL8, NOP53, NOP56, NOXA1, NPAS1, NPAS2, NPC1, NPM2, NRBP2, NRF1, NRG1, NRGN, NRIP1, NRSN1, NRXN1, NRXN2, NSD3, NSL1, NSMCE2, NSUN2, NSUN5, NT5C, NT5C2, NTM, NTMT1, NTRK2, NUB1, NUDT14, NUDT17, NUDT22, NUMB, NUP42, OBSL1, ODF2, OMA1, OPALIN, ORC4, ORMDL1, OS9, OSBPL3, OSBPL6, OXR1, P2RX6, P2RX7, PABIR2, PACRGL, PACS2, PADI2, PAPOLG, PAQR4, PAQR6, PARL, PARP2, PARP8, PCBP4, PCDH9, PCF11, PCGF3, PCM1, PCNP, PCSK6, PCTP, PCYT1B, PDAP1, PDE1A, PDE1C, PDE2A, PDE6B, PDE8A, PDE9A, PDHA1, PDLIM5, PDP1, PDXDC1, PDZD7, PELI3, PEX5L, PFKFB2, PFKL, PGAP3, PHACTR3, PHAF1, PHB2, PHC1, PHF20L1, PHF21A, PHF24, PHF6, PHKB, PHLDB1, PHTF1, PHYHIP, PHYKPL, PI16, PIGC, PIGT, PIH1D1, PIM3, PITPNA, PITPNB, PITRM1, PKD1, PLA2G15, PLA2G5, PLA2G6, PLAGL1, PLCH2, PLEKHG5, PLEKHH2, PLEKHJ1, PLOD2, PLP1, PLPPR1, PLSCR4, PLTP, PLXNA1, PLXNB1, PML, PMP2, PMP22, PMS2, PNCK, PNISR, PNPLA6, PNPLA7, PNPLA8, POFUT2, POGLUT2, POGZ, POLB, POLG, POLK, POLR2G, POLR2H, POLR3GL, POLR3H, POMT1, POMZP3, POR, PPA2, PPFIA2, PPFIBP2, PPHLN1, PPIA, PPIL2, PPP1CC, PPP1R16A, PPP1R1A, PPP1R1B, PPP1R2, PPP1R21, PPP1R3E, PPP1R9A, PPP2R1B, PPP2R2B, PPP2R3C, PQBP1, PRDM15, PRDX1, PREPL, PRKAB2, PRKACB, PRKAG2, PRKCG, PRKCSH, PRKDC, PRMT1, PRMT8, PRODH, PRP4K, PRPF3, PRPF31, PRPF38B, PRPF6, PRPSAP2, PRR14, PRRX1, PRUNE2, PRX, PSAT1, PSD, PSD4, PSMA4, PSMB10, PSMB4, PSMC6, PSMD2, PSMD6, PSME1, PSME2, PSME3IP1, PTAR1, PTGDS, PTH1R, PTK2, PTK2B, PTP4A3, PTPN13, PTPN18, PTPN23, PTPRE, PTPRK, PTPRM, PTPRN, PTPRS, PUF60, PVR, PXK, PYCR2, QARS1, QTGAL, R3HDM1, RAB11FIP4, RAB15, RAB18, RAB1A, RAB3GAP2, RAB3IL1, RAB3IP, RAB4A, RABGAP1L, RABL2B, RAD51C, RAD52, RADX, RAN, RANBP1, RANBP3L, RANGRF, RAP1GAP2, RAPGEF2, RAPGEF3, RARS2, RASA1, RASA2, RASAL1, RASGRF2, RASSF4, RBCK1, RBFOX2, RBIS, RBL2, RBM11, RBM3, RBM39, RBMX, RC3H2, RCBTB1, RCBTB2, RCOR3, RECQL5, REX1BD, RFPL2, RFXANK, RGL1, RGS1, RGS11, RGS20, RGS7, RHBDD3, RHOA, RHOQ, RHOT1, RHOT2, RHPN1, RIC3, RIC8B, RIF1, RILPL1, RIMBP2, RIMKLB, RIN1, RING1, RIOX2, RIPK1, RIPOR2, RMDN1, RMP64, RNF167, RNF185, RNF207, RNF216, RNF217, RNF24, RNF25, RNF7, RNH1, RNMT, RNPS1, RO60, RPAIN, RPE, RPL10, RPL11, RPL26L1, RPL27, RPL28, RPL6, RPRD2, RPS6KB1, RPS6KC1, RPS6KL1, RPS9, RPUSD1, RRN3, RSAD1, RSPRY1, RSRC2, RSRP1, RTN3, RUBCN, RUFY1, RUNDC3A, RUVBL2, RXRB, RYR3, S100A13, S100B, SAC3D1, SAE1, SALL2, SAMHD1, SAP30BP, SAR1B, SARS1, SAYSD1, SBF1, SCAMP3, SCARB1, SCML1, SCN2A, SCNN1D, SCPEP1, SCRIB, SDCCAG8, SDF2, SDF4, SEC13, SECISBP2L, SELENOF, SEMA4B, SEMA4D, SEMA6A, SENP2, SENP6, SENP7, SEPTIN8, SERAC1, SERINC3, SERP1, SERPINA3, SERPINB6, SESTD1, SETD6, SETD7, SETD9, SEZ6L2, SF1, SF3B1, SFI1, SGIP1, SGSM2, SH3YL1, SHKBP1, SHMT1, SHROOM4, SHTN1, SIGIRR, SIK3, SIN3B, SIRT3, SKIC3, SLAIN1, SLC12A5, SLC12A9, SLC14A1, SLC22A15, SLC23A2, SLC25A19, SLC25A27, SLC25A29, SLC25A3, SLC25A39, SLC25A45, SLC26A6, SLC2A11, SLC2A6, SLC35A5, SLC35C1, SLC35D4, SLC35G2, SLC35H1, SLC38A10, SLC39A3, SLC3A2, SLC4A8, SLC5A11, SLC5A6, SLC66A1, SLC6A12, SLC6A13, SLC6A6, SLC6A8, SLC6A9, SLC8A3, SLC9A5, SLC9D1, SLCO1A2, SLCO1C1, SLCO4A1, SLTM, SMAD6, SMAD9, SMG7, SMIM30, SMIM8, SMNDC1, SMPD4, SNAPC5, SNED1, SNORC, SNRNP35, SNRNP48, SNRPC, SNX17, SNX21, SNX22, SNX25, SNX32, SON, SPAG16, SPAG8, SPATA20, SPEF2, SPEG, SPG7, SPHK2, SPIN1, SPIN3, SPOCK2, SPOP, SPP1, SPPL2B, SPTLC1, SRCIN1, SREBF1, SREBF2, SREK1, SREK1IP1, SRP14, SRPK2, SRSF10, SRSF11, SRSF4, SRSF5, SS18L1, SSH3, SSX2IP, ST18, ST3GAL6, ST6GALNAC6, ST7, STAMBP, STARD3, STARD4, STEAP2, STK11, STK24, STK35, STMN4, STOML1, STPG1, STRN3, STX18, SUGP1, SUGP2, SUOX, SYBU, SYMPK, SYNRG, SYT3, SYTL2, TADA2A, TAF1C, TAFAZZIN, TANGO2, TARBP1, TARDBP, TARS3, TBC1D14, TBC1D17, TBC1D19, TBC1D20, TBCB, TBCD, TCAF1, TCEA2, TCEAL1, TCF12, TCF25, TDG, TELO2, TEPSIN, TERF1, TESPA1, TEX30, TF, TGFBR3L, TGFBRAP1, THAP9, THBS4, THOC1, THOC5, THTPA, THYN1, TIA1, TIAL1, TJAP1, TLE3, TLN2, TM7SF2, TMA7, TMED4, TMEM106C, TMEM108, TMEM116, TMEM120B, TMEM126B, TMEM128, TMEM129, TMEM134, TMEM144, TMEM164, TMEM165, TMEM170A, TMEM184B, TMEM230, TMEM250, TMEM259, TMEM273, TMEM39B, TMEM59, TMEM62, TMEM63A, TMEM63B, TMEM70, TMEM74B, TMEM80, TMEM94, TMEM9B, TMPO, TMPRSS5, TMTC4, TNFRSF14, TNFRSF25, TNK2, TNNT1, TNRC6A, TNS1, TOM1L1, TOP3B, TOX4, TPCN1, TPCN2, TPM1, TPM4, TPP1, TPR, TPRN, TRAFD1, TRAK2, TRAPPC12, TRAPPC2L, TRAPPC3, TRIM13, TRIM24, TRIP10, TRMT1, TRMT11, TRMT2A, TRMT44, TRNAU1AP, TRO, TRPC1, TRPM2, TRPM4, TRPV3, TSC2, TSEN2, TSEN34, TSN, TSPAN13, TSPAN15, TSPO, TSPOAP1, TTC19, TTC21A, TTC21B, TTC3, TTC31, TTC32, TTC7A, TTLL11, TTLL7, TTYH1, TTYH2, TTYH3, TUBGCP6, TYROBP, U2SURP, UBAC2, UBAP1, UBE2B, UBE2D3, UBE3A, UBE3B, UBFD1, UBL7, UBR3, UBXN11, UBXN4, UCK1, UHRF2, ULK2, ULK3, UNC119, UNKL, UPF3B, UPRT, USP15, USP16, USP19, USP28, USP35, USP45, USP48, USP54, UTP23, VAMP4, VIPR1, VMA22, VPS13A, VPS26C, VPS28, VPS4B, VPS54, VPS8, VPS9D1, VRK2, VWC2, WARS2, WASHC2C, WDR18, WDR27, WDR4, WDR48, WDR54, WDR91, WDR97, WIPI1, WIZ, WSB1, XAB2, XPA, XPO1, XRCC1, YME1L1, YPEL5, ZBBX, ZBTB44, ZC2HC1A, ZC3H13, ZC3H6, ZCCHC10, ZCCHC17, ZCCHC2, ZCCHC8, ZDHHC16, ZDHHC8, ZFAND1, ZFP36L1, ZFP90, ZFR2, ZFYVE16, ZFYVE19, ZFYVE28, ZMAT1, ZMYND8, ZNF138, ZNF142, ZNF146, ZNF189, ZNF205, ZNF207, ZNF213, ZNF232, ZNF248, ZNF280D, ZNF283, ZNF302, ZNF320, ZNF333, ZNF33A, ZNF37A, ZNF384, ZNF415, ZNF429, ZNF444, ZNF449, ZNF521, ZNF529, ZNF532, ZNF667, ZNF711, ZNF738, ZNF75A, ZNF76, ZNF771, ZNF783, ZNF789, ZNF800, ZNF821, ZNF83, ZNF844, ZNF875, ZRSR2, ZSCAN18, ZXDC, ZYX

Column: Table_4.XLSX-REGULATED_GENES-Unnamed_1
Caption: gray matter of temporal cortex (Supplementary Table 3), and 1,852 changes in white matter (**Supplementary Table 4**)  Click here for additional data file
Genes (1221): A2M, AASS, ABCA10, ABCB9, ABCD3, ABHD1, ABHD11, ABHD15, ABL2, ACACB, ACADS, ACBD4, ACOT11, ACP2, ACSF2, ACSS1, ACTN1, ACTR1B, ACY3, ADA2, ADAM19, ADAMTS13, ADAMTS2, ADAMTS4, ADAT2, ADCK1, ADCY4, ADGRV1, ADHFE1, ADM, ADSS1, AEBP1, AFAP1L1, AFMID, AFTPH, AGA, AGPAT4, AGT, AGTPBP1, AHCTF1, AHSA1, AJAP1, AJM1, AK4, AK9, AKR1A1, AKR1C1, AKR1C2, ALDH16A1, ALDH3B1, ALDH4A1, ALG5, ALKBH6, AMDHD2, AMT, ANGPT1, ANGPT2, ANKMY1, ANKRD12, ANKRD37, AOC2, AOC3, AP5S1, APC, APCDD1, APOBEC3G, APOM, APRT, ARG2, ARHGAP1, ARHGAP12, ARHGAP32, ARHGAP33, ARHGAP35, ARHGEF16, ARHGEF6, ARID5A, ARID5B, ARL16, ARMH1, ARSI, ARSJ, ARSK, ARVCF, ASAP1, ASCC2, ASL, ASMTL, ASPDH, ATAD3B, ATF1, ATF2, ATF3, ATG14, ATG2A, ATP10A, ATP10B, ATP13A4, ATP1B3, ATP23, ATP9B, AZIN2, B3GALT2, B3GALT4, B4GALNT1, BACH2, BAG2, BAG3, BASP1, BCKDHB, BCL11A, BCL2L12, BCL6, BEST4, BLM, BMAL1, BMP2, BMP4, BRD4, BRD9, BRME1, BTBD16, BTNL9, C15orf62, C16orf46, C16orf86, C17orf113, C1GALT1, C1orf122, C1orf159, C20orf203, C2CD4D, C2orf92, C5, C5AR1, C9orf40, CA14, CA8, CACYBP, CALB1, CALCRL, CALD1, CAMK2D, CAPN13, CAPN9, CARF, CARNS1, CATSPERG, CATSPERQ, CAVIN3, CCDC102A, CCDC117, CCDC120, CCDC122, CCDC126, CCDC174, CCDC181, CCDC191, CCDC78, CCDC9, CCDC9B, CCN1, CCNB3, CCNE2, CCNF, CCNL2, CCR10, CCS, CCT5, CCT6B, CD14, CD163, CD24, CD248, CD38, CD44, CD69, CD8A, CDK5RAP3, CDKN1A, CDNF, CDPF1, CEBPG, CELF4, CEP126, CEP135, CEP192, CES2, CES4A, CFAP410, CFAP43, CFAP70, CFDP1, CHAC1, CHAC2, CHADL, CHD3, CHID1, CHMP6, CHORDC1, CHST1, CHST15, CHTF18, CIRBP, CKMT2, CKS2, CLBA1, CLCA4, CLCN4, CLEC14A, CLEC3B, CLIC2, CLMB, CLPB, CLTCL1, CLVS1, CMTM5, CNN3, CNOT4, CNOT6L, CNP, CNST, CNTNAP2, COL4A5, COL7A1, COL9A3, COMMD4, COPE, COPS2, COPZ2, CORO1C, COX4I2, CPS1, CPT2, CRACD, CRACDL, CRACR2B, CREB1, CREB3L4, CRIP1, CRK, CRY1, CRYL1, CRYZ, CSF2RA, CSPG4, CSRNP1, CT45A10, CTDSP1, CTHRC1, CTNNBIP1, CTSO, CTSV, CUEDC1, CX3CR1, CXCL8, CXCR4, CYB561D2, CYB5R1, CYBC1, CYP11A1, CYP21A2, CYP2C8, CYP2D7, CYP4F3, CYSTM1, CZIB, D2HGDH, DAAM1, DAAM2, DACH2, DACT2, DALRD3, DBF4, DBF4B, DDIT4L, DDX60, DEDD2, DEGS2, DENND4A, DGKG, DHFR2, DHODH, DHRS12, DHX37, DHX58, DIPK2B, DLGAP4, DMAC2L, DMGDH, DNAH17, DNAH7, DNAJA1, DNAJA4, DNAJB1, DNAJB4, DNAJB6, DNMT3B, DOK6, DPEP2, DPH6, DPYSL5, DSCAM, DUOX1, DUSP1, DUSP15, DUSP19, DUSP3, DYSF, DZIP1, ECHDC3, EEFSEC, EFCAB11, EFEMP2, EFHB, EFS, EGLN3, EHD2, EIF2A, EIF5, ELOVL2, EML3, EMP3, ENAH, ENDOU, ENDOV, ENHO, ENOSF1, ENTPD5, EPCAM, EPCIP, EPHA10, EPHB4, EPHX2, ERLN, ERMAP, ERMARD, ERRFI1, ESYT3, ETFB, ETFBKMT, ETNPPL, ETV6, EXD3, EXOG, F2R, FAAH, FAAP100, FABP5, FAH, FAHD1, FAHD2B, FAM117B, FAM131C, FAM167B, FAM171A2, FAM178B, FAM227B, FAM234A, FAM43B, FAM53A, FANCC, FAXDC2, FBP1, FBXO10, FBXO24, FBXO34, FBXO36, FBXO5, FCGR2A, FCGR2B, FCSK, FECH, FFAR1, FGFR1, FGFR1OP2, FGFR3, FGGY, FHDC1, FHIT, FIGN, FILIP1, FKBP4, FLACC1, FLT1, FMO4, FNBP1L, FNDC3B, FOLH1, FOLR2, FOS, FOSL1, FOSL2, FOXK1, FOXN3, FPGS, FREM1, FRMPD3, FUBP1, FUOM, FUS, FUT8, FUZ, FXR1, FXYD4, G3BP1, G6PC3, GABPB1, GABRA5, GADD45A, GADD45B, GAL3ST1, GALE, GALK1, GALNT6, GALT, GAMT, GATAD1, GBP1, GCDH, GCNA, GDF15, GEM, GFPT2, GGACT, GGT1, GGT5, GGTA1, GINS2, GIPC1, GJC2, GLB1L, GLB1L2, GLIS3, GLMP, GNAO1, GOLM1, GOLT1A, GOPC, GPAM, GPD1, GPR12, GPR143, GPR22, GPR37L1, GPR62, GPRC5C, GPT2, GRM5, GSAP, GSS, GSTZ1, GTF2E2, H2AC25, H2BC26, H2BC5, HBB, HBG2, HDAC11, HDGF, HDGFL3, HECA, HELZ, HELZ2, HEPH, HERC3, HES5, HES6, HEXD, HEY2, HGSNAT, HIBCH, HILPDA, HINT2, HIPK1, HK2, HLA-DRB5, HMBOX1, HMGA1, HMGCL, HNRNPC, HNRNPH3, HNRNPLL, HOXD1, HPCAL1, HS3ST4, HSD17B8, HSP90AA1, HSP90AB1, HSPA1L, HSPA4, HSPA4L, HSPA5, HSPB1, HSPB8, HSPD1, HSPG2, HSPH1, HTR1E, ID1, IDH2, IER5L, IFI27, IFI27L2, IFI35, IFI44, IFI44L, IFI6, IFT52, IGF1R, IGFBP5, IGFL4, IL11RA, IL17RC, IL1B, IMPACT, INCA1, ING1, INHA, INKA1, INO80D, INPP4B, INTS14, INTU, IPO7, IQGAP1, IRAK2, IRGQ, IRS1, IRS2, ISG15, ITGA10, ITPA, ITPKB, JADE2, JDP2, JHY, JMJD4, JMJD6, JMY, JOSD2, KALRN, KANK3, KCNA5, KCNE4, KCNE5, KCNG1, KDM7A, KHDRBS3, KIAA1217, KIAA1755, KIF5A, KIF5B, KIF5C, KIRREL3, KLF5, KLF6, KLHL13, KLHL27, KLHL29, KLHL35, KLRC2, KLRG1, KNTC1, KRABD3, L3HYPDH, L3MBTL4, LAMC1, LATS2, LCN12, LCORL, LDB3, LDHD, LFNG, LIMA1, LIMD1, LIMS2, LIN7A, LIN7B, LIN9, LMF1, LOC391322, LONRF3, LRIF1, LRRC24, LRRC59, LRRK2, LSR, LYPLAL1, LYRM9, LYSMD3, MAD1L1, MAFF, MAFG, MAGEE2, MAMLD1, MAMSTR, MAN1B1, MAN2C1, MANF, MAP10, MAP2, MAP2K3, MAP3K7, MAP6D1, MAPK4, MAPT, MARCHF3, MARCHF5, MARCKSL1, MATN3, MBNL1, MCCC2, MCF2L2, MCM2, MCM5, MDFI, MECP2, MECR, MED29, MEGF6, MEI1, METAP1D, METRN, METRNL, METTL16, METTL27, MFHAS1, MGAT4C, MGMT, MGP, MICALL1, MIF4GD, MIPEP, MIPOL1, MKLN1, MKNK2, MLLT3, MMD2, MMP14, MMP28, MNT, MOB1A, MOG, MOSPD3, MPL, MPV17L, MRAP, MRTFA, MSMO1, MSR1, MSRB1, MST1, MT1A, MTF1, MTHFD2, MTHFD2L, MTRF1L, MXD3, MYBPH, MYBPHL, MYH15, MYH7, MYL5, MYO10, MYO15B, MYO5A, MYO7A, NAA40, NAGLU, NAMPT, NAPRT, NBPF1, NCK2, NDUFAF3, NEDD4, NEK3, NEK8, NENF, NEURL2, NFE2L3, NFIB, NFIL3, NFKBID, NHLH1, NHLRC1, NHLRC2, NHLRC3, NICOL1, NIPAL4, NIT2, NKAIN3, NKAPL, NKD1, NKRF, NKX3-1, NME3, NME9, NMRAL1, NOL6, NOXA1, NPAS2, NPB, NPTX2, NPY2R, NR1D2, NR4A2, NR4A3, NRBP2, NSUN2, NT5C, NT5M, NUDT10, NUDT9, NUFIP2, NUP50, NUP85, NWD1, NYNRIN, OAS1, OBSL1, ODAD3, OGFOD3, OLFML3, OPALIN, OPLAH, OR14I1, OR7D2, ORAI3, OSGIN1, OSM, OTUD4, P2RY1, P2RY12, P2RY13, P4HA1, P4HA2, PAAF1, PACRG, PADI2, PAK2, PAMR1, PAOX, PAPLN, PAPOLA, PAPOLG, PARP10, PARP12, PCBD1, PCBD2, PCBP4, PCCB, PCDH18, PCK2, PCSK5, PDE6B, PDE6H, PDGFRA, PDIA6, PDLIM2, PDS5A, PDXDC1, PDZRN4, PELI1, PEX10, PEX11G, PEX16, PEX7, PFKFB3, PGAM2, PGAP1, PGAP2, PGAP3, PGLS, PGM2, PHAX, PHC3, PHETA2, PHF3, PHF6, PHKG1, PHLDB1, PHYKPL, PIGBOS1, PIGL, PIGM, PIK3IP1, PIM3, PINLYP, PIP5K1C, PJVK, PKIA, PLAC9, PLAUR, PLCH2, PLCXD1, PLD2, PLD4, PLEKHA3, PLEKHG1, PLEKHG3, PLEKHG4, PLEKHH1, PLEKHH2, PLLP, PLOD1, PLPPR1, PNISR, PNLDC1, PNPLA7, PNRC1, POLD4, POLL, POLR2G, POMZP3, POP1, POP5, PPA2, PPCDC, PPEF1, PPID, PPOX, PPP1R12A, PPP1R14A, PPP1R15A, PPP1R35, PPP1R36, PPP1R9B, PRDM10, PRDM11, PRELP, PRKG2, PRMT2IP, PRODH, PROM1, PRR18, PRR22, PRSS27, PRSS35, PRTFDC1, PSD4, PSEN1, PSKH1, PSMB10, PSMB9, PSMD12, PTAR1, PTEN, PTGES3, PTGS2, PTMS, PTRH1, PURG, PYCR2, PYCR3, PYGL, R3HCC1, RAB20, RAB29, RAB36, RAB39A, RAB8B, RABEP2, RAD23B, RALGPS2, RALYL, RAMP2, RANBP17, RANBP2, RANBP9, RAP1GAP2, RAPGEF4, RARRES1, RASAL1, RASL10B, RASSF8, RB1CC1, RBBP5, RBBP6, RBM3, RBP1, RERE, REX1BD, RFLNB, RFXANK, RGMA, RGS1, RGS11, RGS16, RGS2, RGS20, RHBDL2, RHCE, RHOT1, RIBC1, RIC8B, RIMS1, RIMS2, RLBP1, RNASE1, RNASEH2A, RNF135, RNF2, RNF213, RNF32, RNF43, ROGDI, ROMO1, RPRM, RPS6KL1, RRAD, RSPO3, RSPO4, RSRC2, RTP4, RYR3, S100A10, S100A13, SACS, SAMD13, SAMD9L, SAPCD2, SARDH, SAT1, SATB1, SC5D, SCNN1D, SCPEP1, SCRG1, SCRN2, SDS, SEC14L6, SEC24D, SECTM1, SELENBP1, SEMA3B, SEMA3F, SEMA3G, SEPSECS, SERPINE1, SERPINH1, SESN2, SFR1, SFXN2, SGCD, SH3PXD2B, SH3RF3, SHANK1, SHISA9, SIAH2, SIPA1L2, SKOR1, SLAIN2, SLC12A9, SLC13A3, SLC13A5, SLC16A1, SLC16A11, SLC16A8, SLC24A1, SLC25A13, SLC25A30, SLC25A35, SLC25A45, SLC27A3, SLC2A12, SLC2A3, SLC35B2, SLC35E3, SLC35F3, SLC35H1, SLC37A4, SLC38A2, SLC38A3, SLC38A5, SLC3A2, SLC44A2, SLC48A1, SLC49A3, SLC49A4, SLC66A3, SLC6A11, SLC6A12, SLC8B1, SLFN5, SLIT3, SLX4, SMG7, SMIM1, SMNDC1, SNORC, SNPH, SNRNP48, SNTB1, SNX16, SNX22, SNX25, SNX3, SNX4, SOAT1, SOD3, SORCS2, SOS1, SOX18, SPAG16, SPAG8, SPATA25, SPIRE1, SPPL2B, SPR, SPRED1, SPRY1, SRBD1, SRD5A3, SREBF1, SRGN, SRPX, SRR, SSTR1, ST13, ST6GALNAC1, ST8SIA1, STAT2, STIP1, STK17A, STK33, STOX2, SUCLG2, SUGT1, SULF1, SUMF2, SURF1, SUSD3, SVEP1, SWSAP1, SYNPR, SZT2, TAF3, TAF6L, TARBP1, TARDBP, TARS1, TBC1D13, TBC1D16, TBL3, TBPL1, TC2N, TCEAL9, TCN2, TCP1, TCTA, TEKTIP1, TENT4B, TES, TFDP2, TFPI, THAP2, THBS3, THBS4, THNSL2, THPO, TIA1, TIFA, TIMP4, TIRAP, TKFC, TKT, TLE3, TLL2, TM7SF2, TMCO4, TMCO6, TMEM125, TMEM128, TMEM129, TMEM134, TMEM141, TMEM151A, TMEM168, TMEM175, TMEM204, TMEM209, TMEM218, TMEM223, TMEM235, TMEM278, TMEM33, TMEM63A, TMEM80, TMEM81, TMEM88, TMPRSS5, TMX1, TNFAIP3, TNFRSF12A, TNFRSF14, TNFSF10, TNPO1, TNR, TNS2, TOP1, TPPP3, TRAF1, TRAIP, TRAM1L1, TRAPPC12, TRAPPC6A, TRIM45, TRIM47, TRIM5, TRIM52, TRIM62, TRIO, TRPC5, TRPM7, TRPT1, TRPV6, TSLIG2, TSLIG3C, TSPAN15, TST, TTC12, TTC21A, TTYH1, TUBGCP4, TUBGCP5, TXLNG, TXNIP, TXNL1, TXNRD1, TYMS, TYW3, UACA, UBA7, UBE2D3, UBE2E2, UBQLN1, UBXN7, UGCG, UHRF2, USH1C, USP40, UTRN, VEGFA, VGLL4, VPS33B, VPS4B, VSIG10L, VWA1, VWF, WAC, WASL, WDR33, WDR54, WDR90, WIF1, WIPF2, WWTR1, XAF1, XBP1, XPO1, XPO6, XRCC3, XRN1, XRRA1, YARS1, YBX3, YIF1A, YOD1, ZBED3, ZBTB11, ZBTB16, ZBTB38, ZBTB7A, ZC2HC1C, ZC3H8, ZCCHC2, ZCCHC4, ZDHHC12, ZDHHC9, ZEB1, ZFP36L1, ZFR, ZFYVE16, ZKSCAN3, ZMAT1, ZMIZ1, ZMYND12, ZMYND15, ZMYND8, ZNF121, ZNF135, ZNF141, ZNF226, ZNF276, ZNF334, ZNF345, ZNF385D, ZNF396, ZNF488, ZNF491, ZNF500, ZNF503, ZNF517, ZNF536, ZNF572, ZNF596, ZNF615, ZNF662, ZNF688, ZNF717, ZNF770, ZNF784, ZNF789, ZNF808, ZNF839, ZNF91, ZP3, ZSCAN1, ZSCAN16, ZSCAN31
